Paper: PMC12064649 (part 2 of 3)
Source: Rummagene, which extracts columns of genes from supplementary tables. Genes are given as human symbols even where the study used another organism, and not in the table's order.

Column: 41467_2025_59627_MOESM6_ESM.xlsx-Supp_Data_2a_WT_vs_KO-PreyGene; 41467_2025_59627_MOESM6_ESM.xlsx-Supp_Data_2b_WT_vs_2XPL-PreyGene
Genes (1837): A1BG A2M A2ML1 AAAS AAR2 AASDHPPT ABCB10 ABCC1 ABCD3 ABCE1 ABCF2 ABCF3 ABHD14B ABLIM1 ACAA1 ACACA ACAD9 ACADVL ACAP2 ACAT1 ACLY ACOT7 ACOT8 ACOT9 ACSL1 ACSL3 ACSM3 ACTB ACTBL2 ACTC1 ACTL6A ACTN1 ACTN4 ACTR1A ACTR2 ACTR3 ADAM10 ADAR ADH5 ADSL ADSS2 AFG2A AFG3L2 AFM AGK AGL AGPAT1 AGPS AHCY AHNAK AHNAK2 AHSA1 AIFM1 AIMP1 AIMP2 AIP AK1 AK2 AKAP7 AKR1A1 AKR1B1 AKR1C3 AKT1 AKT2 ALB ALDH18A1 ALDH1A1 ALDH1B1 ALDH3A2 ALDH7A1 ALDH9A1 ALDOA ALDOC ALG1 ALG10 ALG3 ALG6 ALOX12B ALYREF ANP32B ANP32E ANXA1 ANXA11 ANXA2 ANXA3 ANXA4 ANXA5 ANXA6 ANXA7 AP1B1 AP1G1 AP1M1 AP1S1 AP1S2 AP2A1 AP2A2 AP2B1 AP2M1 AP2S1 AP3B1 AP3D1 AP3M1 AP3S1 AP3S2 AP4S1 APEH APEX1 API5 APIP APMAP APOA1 APOD APOE APOOL APRT ARCN1 ARF3 ARF4 ARF5 ARF6 ARFGEF1 ARHGAP1 ARHGAP21 ARHGAP23 ARHGDIA ARL1 ARL2 ARL6IP5 ARL8A ARMC8 ARPC1A ARPC2 ARPC3 ARPC4 ARPC5L ASAH1 ASPH ASPRV1 ASS1 ATAD3B ATG9A ATIC ATL3 ATP13A1 ATP1A1 ATP1B1 ATP1B3 ATP2A2 ATP2B1 ATP5F1A ATP5F1B ATP5F1C ATP5F1D ATP5MF ATP5PB ATP5PD ATP5PO ATP6AP1 ATP6V0A1 ATP6V0C ATP6V0D1 ATP6V1A ATP6V1B2 ATP6V1H ATP9A ATRIP ATXN10 AUP1 AXL AZGP1 B3GALT6 B3GAT3 BAG2 BAIAP2 BCAP31 BCAT1 BCCIP BID BKGD BLM BLMH BLOC1S2 BLVRA BNC2 BOLA2 BPIFA1 BSG BTN1A1 BUB3 BYSL BZW1 BZW2 C1QBP C2CD2 C3 C4A C9orf72 CAB39 CACYBP CAD CALD1 CALM3 CALML3 CALR CALU CAMSAP3 CAND1 CANX CAP1 CAP2 CAPG CAPN1 CAPNS1 CAPZA1 CAPZA2 CAPZB CARMIL1 CARS1 CASP6 CAT CAV1 CAV2 CAVIN1 CAVIN2 CBR1 CBS CBX1 CBX3 CCAR1 CCAR2 CCDC124 CCDC47 CCDC88A CCT2 CCT3 CCT4 CCT5 CCT6A CCT7 CCT8 CD151 CD44 CD47 CD59 CD63 CDC37 CDC42 CDC42BPB CDC5L CDIPT CDK1 CDK2 CDK5 CDK5RAP3 CDK6 CEBPZ CENPV CEP44 CEP70 CERS2 CFB CFL1 CFL2 CHD5 CHEK1 CHORDC1 CHP1 CIAO1 CIAO2B CKAP4 CKAP5 CKB CKMT1A CLCC1 CLCN7 CLIC1 CLIC4 CLIP1 CLNS1A CLPTM1 CLPTM1L CLPX CLTA CLTC CLU CMBL CMPK1 CNBP CNDP2 CNIH4 CNOT1 CNP CNPY2 COASY COL12A1 COL1A1 COL6A1 COL6A3 COLGALT1 COMMD2 COMT COPA COPB1 COPB2 COPE COPG1 COPG2 COPRS COQ5 CORO1B CORO1C COTL1 COX4I1 COX7A2 CPA4 CPNE1 CPNE3 CPSF1 CPSF3 CPVL CRABP2 CRBN CRIP2 CRTAP CS CSDE1 CSE1L CSK CSNK1A1 CSNK2A1 CSRP1 CST6 CSTB CTNND1 CTPS1 CTPS2 CTSB CTSC CTSV CTTN CUL4A CUTA CYB5B CYB5R3 CYC1 CYCS CYFIP1 CYP1B1 CYRIB DAP3 DARS1 DBI DBN1 DCD DCDC2 DCTN1 DCXR DDB1 DDOST DDT DDX1 DDX17 DDX18 DDX19A DDX21 DDX24 DDX27 DDX28 DDX39A DDX39B DDX3X DDX42 DDX47 DDX49 DDX5 DDX50 DDX52 DDX6 DDX60 DECR1 DECR2 DEK DENND4C DENR DERL1 DHCR24 DHFR DHRS2 DHX15 DHX30 DHX38 DHX40 DHX57 DHX9 DIAPH1 DIMT1 DIS3 DLAT DLD DLST DNAAF5 DNAJA1 DNAJA2 DNAJA3 DNAJB1 DNAJB11 DNAJB6 DNAJC10 DNAJC11 DNAJC13 DNAJC19 DNAJC7 DNM1L DNM2 DOCK4 DOCK9 DOLK DPF2 DPM1 DPP7 DPY19L1 DPYSL2 DPYSL3 DRAP1 DRG1 DSTN DTD1 DTX3L DUT DYM DYNC1H1 DYNC1LI1 DYNC1LI2 DYNLL1 EARS2 ECH1 ECHDC1 ECHS1 ECM1 ECPAS EDC4 EEA1 EEF1A1 EEF1B2 EEF1D EEF1E1 EEF1G EEF2 EEFSEC EFHD2 EFL1 EFR3A EFTUD2 EGFR EHBP1 EHD1 EHD2 EHD4 EIF1AY EIF2AK2 EIF2AK3 EIF2AK4 EIF2B1 EIF2S1 EIF2S2 EIF2S3 EIF3A EIF3B EIF3CL EIF3D EIF3E EIF3F EIF3G EIF3H EIF3I EIF3L EIF3M EIF4A1 EIF4A2 EIF4A3 EIF4B EIF4G1 EIF4G2 EIF4H EIF5 EIF5A EIF6 ELAVL1 ELMO1 ELMO2 ELOC EMC3 EMD ENO1 ENOPH1 ENTPD5 EPB41L1 EPB41L2 EPB41L4B EPB41L5 EPPK1 EPRS1 EPS8L2 ERAP1 ERAP2 ERBB2 ERCC2 ERGIC2 ERGIC3 ERI1 ERLIN2 ERO1A ERP29 ERVK3-1 ESYT1 ESYT2 ETF1 ETFA EVPL EXOC2 EXOC4 EXOSC7 EZR FABP3 FABP5 FAF2 FAM120A FANCI FAR1 FARP1 FARSA FARSB FASN FASTKD2 FAT3 FAU FBL FDPS FEN1 FGB FGF2 FGG FH FKBP10 FKBP1A FKBP4 FLII FLNA FLNB FLNC FLOT1 FLOT2 FMNL2 FN1 FOXRED1 FSCN1 FSIP2 FTH1 FTL FTSJ3 FUBP1 FUS FXR1 FYTTD1 G3BP1 G6PC3 G6PD GALK1 GALNT2 GANAB GAPDH GAPVD1 GARS1 GART GATD1 GBA1 GC GCLM GCN1 GDI2 GDPD3 GET3 GFPT1 GGCT GGH GIPC1 GLO1 GLRX3 GLS GLUD1 GLUL GM2A GMPPA GMPS GNAI2 GNAI3 GNAS GNB1 GNL1 GNL3 GNPDA1 GOLT1B GOT1 GOT2 GPC4 GPD2 GPI GPT GPX4 GPX8 GRB2 GRHPR GRWD1 GSDME GSK3A GSK3B GSN GSR GSS GSTK1 GSTM3 GSTO1 GSTP1 GTF2H4 GTF2I GTF2IRD2 GTF3C1 GTF3C3 GTPBP4 GUF1 GULP1 H1-10 H1-3 H1-5 H2AC11 H2AZ1 H2BC11 H2BC12 H3C1 H4C1 HACD3 HACL2 HADHA HADHB HAL HARS1 HAT1 HAX1 HBA1 HBB HBD HCFC1 HDAC2 HDGF HEATR1 HEBP2 HERC5 HEXB HIBADH HINT1 HINT2 HIP1R HK1 HK2 HKDC1 HLA-A HLA-C HLTF HM13 HMGA1 HMGB1 HMOX1 HNRNPA0 HNRNPA1 HNRNPA2B1 HNRNPA3 HNRNPAB HNRNPC HNRNPD HNRNPDL HNRNPF HNRNPH1 HNRNPH2 HNRNPH3 HNRNPK HNRNPL HNRNPM HNRNPR HNRNPU HNRNPUL1 HNRNPUL2 HP HP1BP3 HPRT1 HPS6 HPX HSD17B10 HSD17B12 HSD17B4 HSDL2 HSP90AA1 HSP90AB1 HSP90B1 HSPA14 HSPA1B HSPA4 HSPA5 HSPA8 HSPA9 HSPB1 HSPBP1 HSPD1 HSPE1 HSPH1 HUNK HUWE1 HYOU1 IARS1 IARS2 ICMT IDE IDH1 IDH2 IDI1 IFIT5 IFITM3 IFRD2 IGF2BP2 IGF2BP3 IGFBP2 IL18 IL1RN IL36G ILF2 ILF3 ILK IMMT IMPA2 IMPDH2 INTS11 INTS4 IPO4 IPO5 IPO7 IPO8 IPO9 IQGAP1 IRAK1 ITGA3 ITGA6 ITGB1 ITIH1 ITIH2 ITPA ITPR3 IVNS1ABP JAK1 JCHAIN KARS1 KATNA1 KATNBL1 KDELR1 KDSR KHDRBS1 KHSRP KIF11 KIF13B KIF18B KIF22 KIF2A KIF5B KLC1 KLC2 KNTC1 KPLCE KPNA1 KPNA2 KPNA4 KPNB1 KRT4 KTN1 L2HGDH LAMC1 LAMP1 LAMP2 LAMTOR1 LAMTOR3 LAMTOR5 LANCL1 LAP3 LARP4 LARS1 LASP1 LBR LCLAT1 LCN2 LDHA LDHB LGALS1 LGALS3 LGALS3BP LIG3 LMAN1 LMAN2 LMF2 LMNA LMNB1 LMNB2 LNPEP LOC100653049 LOC122526780 LONP1 LONP2 LPCAT1 LRBA LRG1 LRPPRC LRRC40 LRRC47 LRRC59 LSM7 LTA4H LTF LUC7L2 LYPLA1 LYZ M6PR MACF1 MAD2L1 MAGED2 MAIP1 MAL2 MANF MAP1B MAP1LC3C MAP2K1 MAP2K2 MAP2K3 MAP2K4 MAP3K7 MAP4 MAPK1 MAPK6 MARCKS MARS1 MAT2A MATR3 MBOAT7 MCCC1 MCCC2 MCM2 MCM3 MCM4 MCM5 MCM6 MCM7 MCMBP MCTS1 MCU MDH1 MDH2 MDK MDN1 MED23 MED24 MELK MEMO1 MET METAP1 MFN2 MGA MGAT1 MGST1 MGST2 MIF MLEC MMS19 MOB1B MOB2 MOGS MON2 MOV10 MPDU1 MRPL12 MRPL15 MRPL16 MRPL18 MRPL19 MRPL21 MRPL22 MRPL3 MRPL37 MRPL4 MRPL43 MRPL49 MRPL50 MRPS23 MRPS27 MRPS28 MRPS30 MRPS34 MRTO4 MSH2 MSH3 MSH6 MSN MT-ATP6 MT-CO2 MT1G MTA1 MTA2 MTAP MTERF3 MTFMT MTHFD1 MTHFD1L MTPAP MTPN MTREX MVP MYADM MYBBP1A MYH14 MYH9 MYL12B MYL6 MYO19 MYO1B MYO1C MYO1D MYOF NAA10 NAA15 NAA25 NACA NAE1 NAMPT NAP1L1 NAPA NAPRT NARS1 NASP NAT10 NBPF10 NCAPD2 NCAPG NCBP1 NCCRP1 NCEH1 NCKAP1 NCLN NDRG1 NDRG3 NDUFA12 NDUFA13 NDUFA5 NDUFA9 NDUFB5 NDUFS1 NDUFS2 NDUFS3 NDUFS7 NDUFV1 NDUFV2 NECAP2 NEDD4L NEDD8 NEK7 NEK9 NELFB NEMP1 NES NEU2 NIBAN1 NIBAN2 NIPSNAP1 NLRX1 NMD3 NME1 NME2 NNMT NOC2L NOC3L NONO NOP56 NOP58 NPC1 NPEPPS NPLOC4 NPM1 NQO1 NSDHL NSF NSMCE1 NSUN2 NT5C2 NT5C3A NT5DC1 NTMT1 NTPCR NUB1 NUBP2 NUBPL NUCB2 NUCLEOLIN NUDCD2 NUDT2 NUDT21 NUDT4B NUDT5 NUMA1 NUP107 NUP133 NUP188 NUP205 NUP210 NUP88 NUP93 NUP98 NXF1 NXT1 NXT2 OAS3 OAT ODR4 OGDH OGT OLA1 OPA1 OSBPL10 OSBPL8 OSBPL9 OSTC OTUB1 OXSR1 P3H1 P4HB PA2G4 PABPC1 PABPC4 PACS1 PAFAH1B1 PAFAH1B2 PAFAH1B3 PAICS PAK2 PALLD PAM16 PANK4 PARD3 PARD6B PARK7 PARP1 PARP14 PARP4 PARP9 PARVA PC PCBP1 PCBP2 PCMT1 PCNA PCYOX1 PDAP1 PDCD11 PDCD6 PDCD6IP PDE12 PDGFA PDHA1 PDHB PDIA3 PDIA4 PDIA6 PDLIM5 PDLIM7 PDS5A PDXDC1 PDXK PEA15 PEBP1 PELO PEPD PES1 PEX11B PEX3 PFDN2 PFDN4 PFDN5 PFDN6 PFKFB2 PFKFB3 PFKL PFKP PFN1 PFN2 PGAM1 PGAM5 PGD PGK1 PGLS PGLYRP2 PGM1 PGM3 PGRMC1 PGRMC2 PHB1 PHB2 PHF6 PHGDH PHKB PIGK PIGR PIK3R4 PIP PIP5K1C PIR PKM PKP3 PLBD1 PLBD2 PLCD3 PLD3 PLEC PLEKHA1 PLIN3 PLK1 PLOD1 PLOD2 PLP2 PLS3 PLSCR1 PML PNP PNPLA6 PNPO POF1B POLD1 POLDIP2 POLR2B POLRMT PON2 POR PPA1 PPIA PPIB PPIH PPL PPM1A PPM1B PPM1F PPME1 PPP1CA PPP1CC PPP1R14B PPP1R37 PPP1R7 PPP2CB PPP2R1A PPP2R2A PPP2R5D PPT1 PRCP PRDX1 PRDX2 PRDX3 PRDX4 PRDX5 PRDX6 PREP PRKAA1 PRKACA PRKACB PRKAG1 PRKAR1A PRKAR2A PRKAR2B PRKCD PRKCI PRKCSH PRKD2 PRKDC PRMT1 PRMT5 PRORP PRPF19 PRPF31 PRPF6 PRPF8 PRPS1 PRPS2 PRPSAP1 PRPSAP2 PRSS1 PRSS3 PSAP PSAPL1 PSAT1 PSMA1 PSMA2 PSMA3 PSMA4 PSMA5 PSMA6 PSMA7 PSMB1 PSMB2 PSMB3 PSMB4 PSMB5 PSMB7 PSMB8 PSMC1 PSMC2 PSMC3 PSMC4 PSMC5 PSMC6 PSMD1 PSMD10 PSMD11 PSMD13 PSMD14 PSMD2 PSMD3 PSMD4 PSMD5 PSMD6 PSMD7 PSMD8 PSMD9 PSME3 PSPC1 PTBP1 PTBP3 PTDSS1 PTGES3 PTK7 PTMA PTPA PTPMT1 PTS PUF60 PURA PURB PUS1 PYCR3 PYGB PYGL PZP QARS1 QNG1 QPCTL QPRT QSOX1 QTRT2 RAB10 RAB13 RAB14 RAB18 RAB1A RAB1B RAB21 RAB29 RAB2A RAB32 RAB38 RAB3B RAB3D RAB3GAP2 RAB5A RAB5C RAB6A RAB7A RAB9A RABL2A RABL3 RAC1 RACK1 RAD21 RAD23B RAD50 RADIL RALA RALY RAN RANBP1 RANBP2 RANGAP1 RAP1B RARS1 RARS2 RASSF6 RBBP4 RBBP7 RBM10 RBM14 RBM39 RBM5 RBM8A RBMX RCC1 RCC2 RCN1 RDX REEP5 RER1 REST RETREG2 RETREG3 RFC2 RFC4 RFC5 RHEB RHOC RHOF RHOG RHOT1 RHOT2 RIC8A RIN1 RING1 RIOK1 RIOX1 RIPK2 RNASE7 RNF17 RNF213 RNGTT RNH1 RNPEP RO60 ROCK1 RPA1 RPL10 RPL10A RPL11 RPL12 RPL13 RPL13A RPL14 RPL15 RPL17 RPL18 RPL18A RPL19 RPL21 RPL22 RPL23 RPL23A RPL24 RPL26 RPL27 RPL27A RPL28 RPL29 RPL3 RPL30 RPL31 RPL32 RPL34 RPL35 RPL35A RPL36 RPL36AL RPL37A RPL38 RPL4 RPL5 RPL6 RPL7 RPL7A RPL7L1 RPL8 RPL9 RPLP0 RPLP1 RPLP2 RPN1 RPN2 RPRD1B RPS10 RPS11 RPS12 RPS13 RPS14 RPS15A RPS16 RPS17 RPS18 RPS19 RPS2 RPS20 RPS21 RPS23 RPS24 RPS25 RPS26 RPS27 RPS27A RPS28 RPS3 RPS3A RPS4X RPS5 RPS6 RPS6KA1 RPS7 RPS8 RPS9 RPSA RPTOR RRAGD RRAS2 RRBP1 RRM1 RSL1D1 RSU1 RTCB RTN3 RTN4 RTRAF RUNDC3A RUVBL1 RUVBL2 S100A10 S100A11 S100A14 S100A16 S100A2 S100A6 SACM1L SAMM50 SAR1A SARNP SARS1 SART3 SBDS SBSN SCAMP3 SCARB2 SCCPDH SCD SCFD1 SCYL1 SCYL2 SDCBP SDHA SDR9C7 SEC11A SEC13 SEC22B SEC61A1 SEH1L SENP3 SEPTIN11 SEPTIN2 SEPTIN7 SEPTIN9 SERBP1 SERPINA12 SERPINA7 SERPINB1 SERPINB13 SERPINB5 SERPINB6 SERPINB7 SERPINB9 SERPINC1 SERPINH1 SET SF3A1 SF3A3 SF3B1 SF3B2 SF3B3 SF3B6 SFN SFPQ SFRP1 SFXN1 SFXN3 SGPL1 SH3BGRL3 SH3GL1 SHMT1 SHMT2 SHPK SIPA1 SKIC2 SKP1 SLAIN2 SLC16A1 SLC16A3 SLC1A5 SLC25A1 SLC25A10 SLC25A11 SLC25A13 SLC25A17 SLC25A22 SLC25A24 SLC25A3 SLC25A4 SLC25A5 SLC25A6 SLC26A2 SLC27A4 SLC29A3 SLC2A1 SLC35F6 SLC3A2 SLC44A1 SLC44A2 SLC66A1 SLC7A5 SLK SMAD9 SMARCA4 SMARCA5 SMARCC2 SMC1A SMC2 SMC3 SMC4 SMCHD1 SMCR8 SMPD4 SNAP91 SND1 SNRNP200 SNRNP70 SNRPA SNRPA1 SNRPB SNRPD1 SNRPD2 SNRPD3 SNRPE SNTB2 SNX2 SNX3 SOD1 SPIN1 SPIN2A SPIN4 SPINDOC SPNS1 SPRR1A SPRR1B SPRR2F SPRR2G SPTAN1 SPTBN1 SPTLC1 SPTLC2 SQOR SQSTM1 SRI SRM SRP14 SRP68 SRP9 SRPRA SRPRB SRR SRRT SRSF1 SRSF2 SRSF3 SRSF4 SRSF7 SRSF9 SSB SSBP1 SSR1 SSR3 SSR4 SSRP1 ST13 STAG1 STARD3 STAT1 STAT2 STAT3 STEAP3 STIM1 STIP1 STK24 STK35 STK38 STK38L STK39 STMN1 STOM STOML2 STRAP STS STT3A STT3B STUB1 STXBP3 SUB1 SUCLA2 SUGP2 SULT1A1 SUMO2 SUPT16H SURF4 SURF6 SYBU SYNCRIP SYPL1 TAB1 TAB2 TAB3 TAF15 TAF4 TAGLN2 TALDO1 TARDBP TARS1 TASOR TBCA TBK1 TBR1 TCIRG1 TCP1 TECR TELO2 TET2 TEX10 TEX264 TF TFRC TGFB1I1 TGM2 THBS1 THRAP3 THUMPD1 TIMM21 TIMM44 TIMM50 TKFC TKT TLN1 TM9SF2 TM9SF3 TM9SF4 TMBIM6 TMED10 TMED7 TMED9 TMEM109 TMEM165 TMEM167A TMEM214 TMEM259 TMEM33 TMEM43 TMEM97 TMOD3 TMPO TMX1 TNFAIP2 TNPO1 TNPO3 TNS3 TOLLIP TOMM22 TOMM40 TOP2A TOP2B TOR1AIP1 TOR1AIP2 TP53BP1 TPD52L2 TPI1 TPM1 TPM3 TPM4 TPP1 TPP2 TPR TPT1 TRA2B TRAF4 TRAM1 TRAP1 TRIM21 TRIM25 TRIM28 TRIP11 TRIP13 TRMT10C TRMT112 TRMT13 TRNT1 TRRAP TRUB2 TSFM TSG101 TSLIG3A TSLIG3B TSN TSPAN1 TSPAN14 TSPO TTC1 TTI1 TTR TUBA1A TUBA1C TUBA4A TUBB TUBB2A TUBB3 TUBB4A TUBB4B TUBB6 TUBB8 TUBG1 TUBGCP2 TUBGCP3 TUFM TWF1 TWF2 TXN TXNDC12 TXNDC17 TXNDC5 TXNL1 TXNRD1 TYMP U2AF2 UACA UAP1 UBA1 UBA2 UBAP2L UBE2I UBE2K UBE2L3 UBE2M UBE2N UBE2NL UBE2V1 UBQLN4 UBR4 UBTF UBXN1 UCHL1 UFL1 UFM1 UGDH UGP2 UMPS UNC45A UNC93B1 UPF1 UPP1 UQCR10 UQCRC1 UQCRC2 UQCRQ USO1 USP10 USP14 USP15 USP5 USP9X UTP18 VAC14 VAPA VARS1 VAT1 VAV2 VCL VCP VDAC1 VDAC2 VDAC3 VIM VKORC1 VKORC1L1 VPS13C VPS26A VPS26C VPS29 VPS35 VPS4B VPS52 VRK2 VTN WARS1 WASHC5 WDPCP WDR1 WDR18 WDR3 WDR37 WDR41 WDR5 WDR77 WWP1 XDH XIRP1 XIRP2 XPO1 XPO4 XPO5 XPO7 XPOT XRCC1 XRCC5 XRCC6 XRN2 YARS1 YARS2 YBX1 YME1L1 YOD1 YWHAB YWHAE YWHAG YWHAH YWHAQ YWHAZ ZBTB24 ZC3H12C ZDHHC13 ZER1 ZNF207 ZNF326 ZW10 ZWILCH ZYG11B

Column: 41467_2025_59627_MOESM6_ESM.xlsx-Supp_Data_2c_2XPL_vs_KO-PreyGene
Genes (1854): A1BG A2M A2ML1 AAAS AAR2 AARS1 AASDHPPT ABCB10 ABCC1 ABCD3 ABCE1 ABCF2 ABCF3 ABHD14B ABLIM1 ACAA1 ACACA ACAD9 ACADVL ACAP2 ACAT1 ACLY ACOT7 ACOT8 ACOT9 ACSL3 ACSM3 ACTB ACTBL2 ACTC1 ACTL6A ACTN1 ACTN4 ACTR1A ACTR2 ACTR3 ADAM10 ADAR ADH5 ADSL ADSS2 AFG2A AFG3L2 AFM AGK AGL AGPAT1 AGPS AHCY AHNAK AHNAK2 AHSA1 AIFM1 AIMP1 AIMP2 AIP AK1 AK2 AKR1A1 AKR1B1 AKR1C3 AKT1 AKT2 ALB ALDH18A1 ALDH1A1 ALDH1B1 ALDH3A2 ALDH7A1 ALDH9A1 ALDOA ALDOC ALG1 ALG10 ALG3 ALG6 ALOX12B ALYREF ANP32B ANP32E ANXA1 ANXA11 ANXA2 ANXA3 ANXA4 ANXA5 ANXA6 ANXA7 AP1B1 AP1G1 AP1M1 AP1S1 AP1S2 AP2A1 AP2A2 AP2B1 AP2M1 AP2S1 AP3B1 AP3D1 AP3M1 AP3S1 AP3S2 AP4S1 APEH APEX1 API5 APIP APMAP APOA1 APOD APOE APOOL APRT ARCN1 ARF3 ARF4 ARF5 ARF6 ARFGEF1 ARHGAP1 ARHGAP21 ARHGAP23 ARHGDIA ARL1 ARL2 ARL6IP5 ARL8A ARMC8 ARPC1A ARPC2 ARPC3 ARPC4 ARPC5L ASAH1 ASPH ASPRV1 ASS1 ATAD3B ATG9A ATIC ATL3 ATP13A1 ATP1A1 ATP1B1 ATP1B3 ATP2A2 ATP2B1 ATP5F1A ATP5F1B ATP5F1C ATP5F1D ATP5MF ATP5PB ATP5PD ATP5PO ATP6AP1 ATP6V0A1 ATP6V0A2 ATP6V0C ATP6V0D1 ATP6V1A ATP6V1B2 ATP6V1D ATP6V1E1 ATP6V1H ATP9A ATRIP ATXN10 AUP1 AXL AZGP1 B3GALT6 B3GAT3 BAG2 BAIAP2 BCAP31 BCAT1 BCCIP BID BKGD BLM BLMH BLOC1S2 BLVRA BLVRB BNC2 BOLA2 BPIFA1 BSG BTN1A1 BUB3 BYSL BZW1 BZW2 C1QBP C2CD2 C3 C4A C9orf72 CAB39 CACYBP CAD CALD1 CALM3 CALML3 CALR CALU CAMSAP3 CAND1 CANX CAP1 CAP2 CAPG CAPN1 CAPN2 CAPNS1 CAPZA1 CAPZA2 CAPZB CARMIL1 CARS1 CASP6 CAT CAV1 CAV2 CAVIN1 CAVIN2 CBR1 CBS CBX1 CBX3 CCAR1 CCAR2 CCDC124 CCDC47 CCDC88A CCT2 CCT3 CCT4 CCT5 CCT6A CCT7 CCT8 CD151 CD44 CD47 CD59 CD63 CDC37 CDC42 CDC42BPB CDC5L CDIPT CDK1 CDK2 CDK5 CDK5RAP3 CDK6 CEBPZ CENPV CEP44 CEP70 CERS2 CFL1 CFL2 CHD5 CHEK1 CHORDC1 CHP1 CIAO1 CIAO2B CKAP4 CKAP5 CKB CKMT1A CLCC1 CLCN7 CLIC1 CLIC4 CLIP1 CLNS1A CLPTM1 CLPTM1L CLPX CLTA CLTC CLU CMBL CMPK1 CNBP CNDP2 CNIH4 CNOT1 CNP CNPY2 COASY COL12A1 COL1A1 COL6A1 COL6A3 COLGALT1 COMMD2 COMT COPA COPB1 COPB2 COPE COPG1 COPG2 COPRS COQ5 CORO1B CORO1C COTL1 COX4I1 COX7A2 CPA4 CPNE1 CPNE3 CPSF1 CPSF3 CPVL CRABP2 CRBN CRIP2 CRTAP CS CSDE1 CSE1L CSK CSNK1A1 CSNK2A1 CSRP1 CST6 CSTB CTNND1 CTPS1 CTPS2 CTSB CTSC CTSV CTTN CUL4A CUTA CYB5B CYB5R3 CYC1 CYCS CYFIP1 CYP1B1 CYRIB DAP3 DARS1 DBI DBN1 DCD DCDC2 DCTN1 DCXR DDB1 DDOST DDT DDX1 DDX17 DDX18 DDX19A DDX21 DDX24 DDX27 DDX28 DDX39A DDX39B DDX3X DDX42 DDX47 DDX49 DDX5 DDX50 DDX52 DDX6 DDX60 DECR1 DECR2 DEK DENND4C DENR DERL1 DHCR24 DHFR DHRS2 DHRS7B DHX15 DHX30 DHX38 DHX40 DHX57 DHX9 DIAPH1 DIMT1 DIS3 DLAT DLD DLST DNAAF5 DNAJA1 DNAJA2 DNAJA3 DNAJB1 DNAJB11 DNAJB6 DNAJC10 DNAJC11 DNAJC13 DNAJC19 DNAJC7 DNM1L DNM2 DOCK4 DOCK9 DOLK DPF2 DPM1 DPP7 DPY19L1 DPYSL2 DPYSL3 DRAP1 DRG1 DSTN DTD1 DTX3L DUT DYM DYNC1H1 DYNC1LI1 DYNC1LI2 DYNLL1 EARS2 ECH1 ECHDC1 ECHS1 ECM1 ECPAS EDC4 EEA1 EEF1A1 EEF1B2 EEF1D EEF1E1 EEF1G EEF2 EEFSEC EFHD2 EFL1 EFR3A EFTUD2 EGFR EHBP1 EHD1 EHD2 EHD4 EIF1AY EIF2AK2 EIF2AK3 EIF2AK4 EIF2B1 EIF2S1 EIF2S2 EIF2S3 EIF3A EIF3B EIF3CL EIF3D EIF3E EIF3F EIF3G EIF3H EIF3I EIF3L EIF3M EIF4A1 EIF4A2 EIF4A3 EIF4B EIF4G1 EIF4G2 EIF4H EIF5 EIF5A EIF6 ELAVL1 ELMO1 ELMO2 ELOC EMC3 EMD ENO1 ENOPH1 ENTPD5 EPB41L1 EPB41L2 EPB41L4B EPB41L5 EPPK1 EPRS1 EPS8L2 ERAP1 ERAP2 ERBB2 ERCC2 ERGIC2 ERGIC3 ERI1 ERLIN2 ERO1A ERP29 ERVK3-1 ESYT1 ESYT2 ETF1 ETFA EVPL EXOC2 EXOC4 EXOSC7 EZR FABP3 FABP5 FAF2 FAM120A FANCI FAR1 FARP1 FARSA FARSB FASN FASTKD2 FAT3 FAU FBL FDPS FEN1 FGB FGF2 FGG FH FKBP10 FKBP1A FKBP4 FLII FLNA FLNB FLNC FLOT1 FLOT2 FMNL2 FN1 FOXRED1 FSCN1 FSIP2 FTH1 FTL FTSJ3 FUBP1 FUS FXR1 FYTTD1 G3BP1 G6PC3 G6PD GALK1 GALNT2 GANAB GAPDH GAPVD1 GARS1 GART GATD1 GBA1 GC GCLM GCN1 GDI2 GDPD3 GET3 GFPT1 GGCT GGH GIPC1 GLO1 GLRX3 GLS GLUD1 GLUL GM2A GMPPA GMPS GNAI2 GNAI3 GNAS GNB1 GNL1 GNL3 GNPDA1 GOLT1B GOT1 GOT2 GPC4 GPD2 GPI GPT GPX4 GPX8 GRB2 GRHPR GRWD1 GSDME GSK3A GSK3B GSN GSR GSS GSTK1 GSTM3 GSTO1 GSTP1 GTF2H4 GTF2I GTF2IRD2 GTF3C1 GTF3C3 GTPBP4 GUF1 GULP1 H1-10 H1-3 H1-5 H2AC11 H2AZ1 H2BC11 H2BC12 H3C1 H4C1 HACD3 HACL2 HADHA HADHB HAL HARS1 HAT1 HAUS2 HAX1 HBA1 HBB HBD HCFC1 HDAC2 HDGF HEATR1 HEBP1 HEBP2 HERC5 HEXB HIBADH HINT1 HIP1R HK1 HK2 HKDC1 HLA-A HLA-C HLTF HM13 HMGA1 HMGB1 HMOX1 HNRNPA0 HNRNPA1 HNRNPA2B1 HNRNPA3 HNRNPAB HNRNPC HNRNPD HNRNPDL HNRNPF HNRNPH1 HNRNPH2 HNRNPH3 HNRNPK HNRNPL HNRNPM HNRNPR HNRNPU HNRNPUL1 HNRNPUL2 HP HP1BP3 HPRT1 HPS6 HPX HSD17B10 HSD17B12 HSD17B4 HSDL2 HSP90AA1 HSP90AB1 HSP90B1 HSPA14 HSPA1B HSPA4 HSPA5 HSPA8 HSPA9 HSPB1 HSPBP1 HSPD1 HSPE1 HSPH1 HUNK HUWE1 HYOU1 IARS1 IARS2 ICMT IDE IDH1 IDH2 IDI1 IFIT5 IFITM3 IFRD2 IGF2BP2 IGF2BP3 IGFBP2 IL18 IL1RN IL36G ILF2 ILF3 ILK IMMT IMPA2 IMPDH2 INTS11 INTS4 IPO4 IPO5 IPO7 IPO8 IPO9 IQGAP1 IRAK1 ITGA3 ITGA6 ITGB1 ITIH1 ITIH2 ITPA ITPR3 IVNS1ABP JAK1 JCHAIN KARS1 KATNA1 KATNBL1 KDELR1 KDSR KHDRBS1 KHSRP KIF11 KIF13B KIF18B KIF22 KIF2A KIF5B KLC1 KLC2 KLK10 KNTC1 KPLCE KPNA1 KPNA2 KPNA4 KPNB1 KTN1 L2HGDH LAMB1 LAMC1 LAMP1 LAMP2 LAMTOR1 LAMTOR3 LAMTOR5 LANCL1 LAP3 LARP4 LARS1 LASP1 LBR LCLAT1 LCN2 LDHA LDHB LGALS1 LGALS3 LGALS3BP LIG3 LMAN1 LMAN2 LMF2 LMNA LMNB1 LMNB2 LNPEP LOC100653049 LONP1 LONP2 LPCAT1 LRBA LRG1 LRPPRC LRRC40 LRRC47 LRRC59 LSM6 LSM7 LTA4H LTF LUC7L2 LYPLA1 LYZ M6PR MACF1 MAD2L1 MAGED2 MAIP1 MAL2 MANF MAP1B MAP1LC3C MAP2K1 MAP2K2 MAP2K3 MAP2K4 MAP3K7 MAP4 MAPK1 MAPK6 MARCKS MARS1 MAT2A MATR3 MBOAT7 MCCC1 MCCC2 MCM2 MCM3 MCM4 MCM5 MCM6 MCM7 MCMBP MCTS1 MCU MDH1 MDH2 MDK MDN1 MED23 MED24 MELK MEMO1 MET METAP1 MFN2 MGA MGAT1 MGST1 MGST2 MIF MLEC MMS19 MOB1B MOB2 MOGS MON2 MOV10 MPDU1 MRPL12 MRPL15 MRPL16 MRPL18 MRPL19 MRPL21 MRPL22 MRPL3 MRPL37 MRPL4 MRPL43 MRPL49 MRPL50 MRPS23 MRPS27 MRPS28 MRPS30 MRPS34 MRTO4 MSH2 MSH3 MSH6 MSN MT-ATP6 MT-CO2 MT1G MTA1 MTA2 MTAP MTERF3 MTFMT MTHFD1 MTHFD1L MTPAP MTPN MTREX MVP MYADM MYBBP1A MYH14 MYH9 MYL12B MYL6 MYO19 MYO1B MYO1C MYO1D MYOF NAA10 NAA15 NAA25 NACA NAE1 NAGK NAMPT NAP1L1 NAPA NAPRT NARS1 NASP NAT10 NBPF10 NCAPD2 NCAPG NCBP1 NCCRP1 NCEH1 NCKAP1 NCLN NDRG1 NDRG3 NDUFA12 NDUFA13 NDUFA5 NDUFA9 NDUFB5 NDUFS1 NDUFS2 NDUFS3 NDUFS7 NDUFV1 NDUFV2 NECAP2 NEDD4L NEDD8 NEK7 NEK9 NELFB NEMP1 NES NEU2 NIBAN1 NIBAN2 NIPSNAP1 NIT2 NLRX1 NMD3 NME1 NME2 NNMT NOC2L NOC3L NONO NOP56 NOP58 NPC1 NPEPPS NPLOC4 NPM1 NQO1 NSDHL NSF NSMCE1 NSUN2 NT5C2 NT5C3A NT5DC1 NTMT1 NTPCR NUB1 NUBP2 NUBPL NUCB2 NUCLEOLIN NUDCD2 NUDT2 NUDT21 NUDT4B NUDT5 NUMA1 NUP107 NUP133 NUP188 NUP205 NUP210 NUP88 NUP93 NUP98 NXF1 NXT1 NXT2 OAS3 OAT ODR4 OGDH OGT OLA1 OPA1 OSBPL10 OSBPL8 OSBPL9 OSTC OTUB1 OXSR1 P3H1 P4HB PA2G4 PABPC1 PABPC4 PACS1 PAFAH1B1 PAFAH1B2 PAFAH1B3 PAICS PAK2 PAM16 PANK4 PARD3 PARD6B PARK7 PARP1 PARP14 PARP4 PARP9 PARVA PC PCBP1 PCBP2 PCMT1 PCNA PCYOX1 PDAP1 PDCD11 PDCD6 PDCD6IP PDE12 PDGFA PDHA1 PDHB PDIA3 PDIA4 PDIA6 PDLIM5 PDLIM7 PDS5A PDXDC1 PDXK PEA15 PEBP1 PELO PEPD PES1 PEX11B PEX3 PFDN2 PFDN4 PFDN5 PFDN6 PFKFB2 PFKFB3 PFKL PFKP PFN1 PFN2 PGAM1 PGAM5 PGD PGK1 PGLS PGLYRP2 PGM1 PGM2 PGM3 PGRMC1 PGRMC2 PHB1 PHB2 PHF6 PHGDH PHKB PIGK PIGR PIK3R4 PIP PIP5K1C PIR PKM PKP3 PLBD1 PLBD2 PLCD3 PLD3 PLEC PLEKHA1 PLIN3 PLK1 PLOD1 PLOD2 PLP2 PLS3 PLSCR1 PML PNP PNPLA6 PNPO POF1B POLD1 POLDIP2 POLR2B POLRMT PON2 POR PPA1 PPIA PPIB PPIH PPL PPM1A PPM1B PPM1F PPME1 PPP1CA PPP1CC PPP1R14B PPP1R37 PPP1R7 PPP2CB PPP2R1A PPP2R2A PPP2R5D PPT1 PRCP PRDX1 PRDX2 PRDX3 PRDX4 PRDX5 PRDX6 PREP PRKAA1 PRKACA PRKACB PRKAG1 PRKAR1A PRKAR2A PRKAR2B PRKCD PRKCI PRKCSH PRKD2 PRKDC PRMT1 PRMT5 PRORP PRPF19 PRPF31 PRPF6 PRPF8 PRPS2 PRPSAP1 PRPSAP2 PRSS1 PRSS3 PSAP PSAPL1 PSAT1 PSMA1 PSMA2 PSMA3 PSMA4 PSMA5 PSMA6 PSMA7 PSMB1 PSMB2 PSMB3 PSMB4 PSMB5 PSMB7 PSMB8 PSMC1 PSMC2 PSMC3 PSMC4 PSMC5 PSMC6 PSMD1 PSMD10 PSMD11 PSMD13 PSMD14 PSMD2 PSMD3 PSMD4 PSMD5 PSMD6 PSMD7 PSMD8 PSMD9 PSME1 PSME3 PSPC1 PTBP1 PTBP3 PTDSS1 PTGES3 PTK7 PTMA PTPA PTPMT1 PTS PUF60 PURA PURB PUS1 PYCR3 PYGB PYGL PZP QARS1 QNG1 QPCTL QPRT QSOX1 QTRT2 RAB10 RAB13 RAB14 RAB18 RAB1A RAB1B RAB21 RAB29 RAB2A RAB32 RAB38 RAB3B RAB3D RAB3GAP2 RAB5A RAB5C RAB6A RAB7A RAB9A RABL2A RABL3 RAC1 RACK1 RAD21 RAD23B RAD50 RADIL RALA RALY RAN RANBP1 RANBP2 RANGAP1 RAP1B RARS1 RARS2 RASSF6 RBBP4 RBBP7 RBM10 RBM14 RBM3 RBM39 RBM5 RBM8A RBMX RCC1 RCC2 RCN1 RDX REEP5 RER1 REST RETREG2 RETREG3 RFC2 RFC4 RFC5 RHEB RHOC RHOF RHOG RHOT1 RHOT2 RIC8A RIN1 RING1 RIOK1 RIOX1 RIPK2 RNASE7 RNF17 RNF213 RNGTT RNH1 RNPEP RNPS1 RO60 ROCK1 RPA1 RPL10 RPL10A RPL11 RPL12 RPL13 RPL13A RPL14 RPL15 RPL17 RPL18 RPL18A RPL19 RPL21 RPL22 RPL23 RPL23A RPL24 RPL26 RPL27 RPL27A RPL28 RPL29 RPL3 RPL30 RPL31 RPL32 RPL34 RPL35 RPL35A RPL36 RPL36AL RPL37A RPL38 RPL4 RPL5 RPL6 RPL7 RPL7A RPL7L1 RPL8 RPL9 RPLP0 RPLP1 RPLP2 RPN1 RPN2 RPRD1B RPS10 RPS11 RPS12 RPS13 RPS14 RPS15A RPS16 RPS17 RPS18 RPS19 RPS2 RPS20 RPS21 RPS23 RPS24 RPS25 RPS26 RPS27 RPS27A RPS28 RPS3 RPS3A RPS4X RPS5 RPS6 RPS6KA1 RPS7 RPS8 RPS9 RPSA RPTOR RRAGD RRAS2 RRBP1 RRM1 RSL1D1 RSU1 RTCB RTN3 RTN4 RTRAF RUNDC3A RUVBL1 RUVBL2 S100A10 S100A11 S100A14 S100A16 S100A2 S100A6 SACM1L SAMM50 SAR1A SARNP SARS1 SART3 SBDS SBSN SCAMP3 SCARB2 SCCPDH SCD SCFD1 SCYL1 SCYL2 SDCBP SDHA SDR9C7 SEC11A SEC13 SEC22B SEC61A1 SENP3 SEPTIN11 SEPTIN2 SEPTIN7 SEPTIN9 SERBP1 SERPINA12 SERPINA7 SERPINB1 SERPINB13 SERPINB5 SERPINB6 SERPINB7 SERPINB9 SERPINC1 SERPINH1 SET SF3A1 SF3A3 SF3B1 SF3B2 SF3B3 SF3B6 SFN SFPQ SFRP1 SFXN1 SFXN3 SGPL1 SH3BGRL3 SH3GL1 SHMT1 SHMT2 SHPK SIPA1 SKIC2 SKP1 SLAIN2 SLC11A2 SLC16A1 SLC16A3 SLC1A5 SLC25A1 SLC25A10 SLC25A11 SLC25A13 SLC25A17 SLC25A22 SLC25A24 SLC25A3 SLC25A4 SLC25A5 SLC25A6 SLC26A2 SLC27A4 SLC29A3 SLC2A1 SLC35F6 SLC3A2 SLC44A1 SLC44A2 SLC66A1 SLC7A5 SLK SMAD9 SMARCA4 SMARCA5 SMARCC2 SMC1A SMC2 SMC3 SMC4 SMCHD1 SMCR8 SMPD4 SNAP91 SND1 SNRNP200 SNRNP70 SNRPA SNRPA1 SNRPB SNRPD1 SNRPD2 SNRPD3 SNRPE SNTB2 SNX2 SNX3 SOD1 SOD2 SPIN1 SPIN2A SPIN4 SPINDOC SPNS1 SPRR1A SPRR1B SPRR2F SPRR2G SPTAN1 SPTBN1 SPTLC1 SPTLC2 SQOR SQSTM1 SRI SRM SRP14 SRP68 SRP9 SRPRA SRPRB SRR SRRT SRSF1 SRSF2 SRSF3 SRSF4 SRSF7 SRSF9 SSB SSBP1 SSR1 SSR3 SSR4 SSRP1 ST13 STAG1 STARD3 STAT1 STAT2 STAT3 STEAP3 STIM1 STIP1 STK24 STK35 STK38 STK38L STK39 STMN1 STOM STOML2 STRAP STS STT3A STT3B STUB1 STXBP3 SUB1 SUCLA2 SUGP2 SULT1A1 SUMO2 SUPT16H SURF4 SURF6 SYBU SYNCRIP SYNE2 SYPL1 TAB1 TAB2 TAB3 TAF15 TAF4 TAGLN2 TALDO1 TARDBP TARS1 TASOR TBCA TBK1 TBR1 TCIRG1 TCP1 TECR TELO2 TET2 TEX10 TEX264 TF TFAM TFRC TGFB1I1 TGM2 THBS1 THRAP3 THUMPD1 TIMM21 TIMM44 TIMM50 TKFC TKT TLN1 TM9SF2 TM9SF3 TM9SF4 TMBIM6 TMED10 TMED7 TMED9 TMEM109 TMEM165 TMEM167A TMEM214 TMEM259 TMEM33 TMEM43 TMEM97 TMOD3 TMPO TMX1 TNFAIP2 TNPO1 TNPO3 TNS3 TOLLIP TOMM22 TOMM40 TOP2A TOP2B TOR1AIP1 TOR1AIP2 TP53BP1 TPD52L2 TPI1 TPM1 TPM3 TPM4 TPP1 TPP2 TPR TPT1 TRA2B TRAF4 TRAM1 TRAP1 TRIM21 TRIM25 TRIM28 TRIP11 TRIP13 TRMT10C TRMT112 TRMT13 TRNT1 TRRAP TRUB2 TSFM TSG101 TSLIG3A TSLIG3B TSN TSPAN1 TSPAN14 TSPO TTC1 TTI1 TTR TUBA1A TUBA1C TUBA4A TUBB TUBB2A TUBB2B TUBB3 TUBB4A TUBB4B TUBB6 TUBB8 TUBG1 TUBGCP2 TUBGCP3 TUFM TWF1 TWF2 TXN TXNDC12 TXNDC17 TXNDC5 TXNL1 TXNRD1 TYMP U2AF2 UACA UAP1 UBA1 UBA2 UBAP2L UBE2I UBE2K UBE2L3 UBE2M UBE2N UBE2NL UBE2V1 UBQLN4 UBR4 UBTF UBXN1 UCHL1 UFL1 UFM1 UGDH UGP2 UMPS UNC45A UNC93B1 UPF1 UPP1 UQCR10 UQCRC1 UQCRC2 UQCRQ USO1 USP10 USP14 USP15 USP40 USP5 USP9X UTP18 VAC14 VAPA VARS1 VAT1 VAV2 VCL VCP VDAC1 VDAC2 VDAC3 VIM VKORC1 VKORC1L1 VPS13C VPS26A VPS26C VPS29 VPS35 VPS4B VPS52 VRK2 VTN WARS1 WASHC5 WDPCP WDR1 WDR18 WDR3 WDR37 WDR41 WDR5 WDR77 WWP1 XDH XIRP1 XIRP2 XPNPEP1 XPO1 XPO4 XPO5 XPO7 XPOT XRCC1 XRCC5 XRCC6 XRN2 YARS1 YARS2 YBX1 YBX3 YME1L1 YOD1 YWHAB YWHAE YWHAG YWHAH YWHAQ YWHAZ ZBTB24 ZC3H12C ZDHHC13 ZER1 ZNF207 ZNF326 ZW10 ZWILCH ZYG11B
